Paper: PMC7078103
Gene lists read by software from the paper's tables and supplementary files (Rummagene). Names were converted to human gene symbols, whatever the organism studied; row order is not kept.

Column: fimmu-11-00419.nxml--Unnamed_0
Caption: while TIMP-1 and 2 were associated with decreased odds of PTB. As shown in **Table 5**  Logistic regression model to identify the biomarkers for EPTBMMP1MMP2MMP3MMP7MMP8MMP9MMP12MMP13TIMP1TIMP2TIMP3TIMP4
Genes (12): TIMP4 MMP8 TIMP1 MMP1 TIMP3 MMP7 MMP2 MMP3 MMP9 TIMP2 MMP12 MMP13
